Paper: PMC4671203 (part 2 of 2)
Gene lists read by software from the paper's tables and supplementary files (Rummagene). Names were converted to human gene symbols, whatever the organism studied; row order is not kept.

Column: ncomms9971-s4.xlsx-KIRP-Unnamed_0
Genes (249): ZC3H12D GRAPL RCSD1 ARRB1 RASGRP3 ARAP3 GASK1B RAMP3 GJA5 SGCA JAKMIP2 JPH4 CYSLTR1 DPPA4 TYRP1 GBP4 CD93 DUSP2 RASGRP2 LILRB4 KLK4 TMEM86A ELL2 ADIPOQ SST CD34 CSRP1 GIMAP8 CLCA2 CYP26A1 HHEX TIE1 CEACAM6 GNA14 CNRIP1 LAIR1 ZNF878 DPYSL3 CALHM2 MEF2C SLC36A2 ABCD2 HSD17B13 PRL DES RAMP2 PREX1 TMEM273 GJA4 ADCY4 HHIPL2 PTGIR GABRP LMOD1 RFTN1 FGF7 GPR22 DOK3 SIGLEC11 CCDC3 HEPH WDR49 TLR4 SEMA7A JDP2 S1PR1 CATSPERG APLNR CLEC1A PDE4B LAPTM5 SBSN MYOCD LGMN DHH FHL5 ADGRG7 XBP1 TAMALIN CASQ2 PRDM8 G0S2 COTL1 FMNL3 PECAM1 TCF4 TAGLN CR2 TSPAN2 HSPA12B B3GALT2 GMIP LGI2 ROBO4 CCL8 PI16 PZP IRAG1 CD79B ARID3A ZFR2 RXRA PID1 TPST2 CACNA1C TLR5 FGD3 CCL23 NPHS2 SLC31A2 LTBP2 PLN GSTM5 NOVA2 CD99 FMNL1 FLI1 PTK2B PDCD1LG2 MYCT1 GIMAP1 SOX18 ST18 INMT CCDC69 FABP7 LHFPL6 PRKCH CHST1 SPI1 CR1 TMEM204 GPR68 PLVAP SNAI1 PCDH11Y GIPC3 ZNF710 TBXA2R CNN1 F13A1 PPP1R14A HECA SLC14A2 PLIN1 MERTK GYPE KCNJ5 ADAM7 PDLIM2 PDGFB SLC2A5 LPL PNOC ACVRL1 GIMAP4 TRARG1 P2RY8 SELP CDH13 GNG2 CD248 NUAK1 TARP HIC1 CCL11 LRRC8C ZNF804A VGF SH3GL3 MYH11 CALHM5 MELTF CDH5 STK40 VTCN1 NPHS1 SELENOM IKZF3 INA ADAMTSL1 SOX17 CLEC14A SYNPO2 TMTC1 CCDC152 C1QTNF7 ERG PTGS1 ANGPTL3 NPL GIMAP6 CRYAA UPK2 ECSCR BCL6B TMEM200C CLDN5 A2M IGF1 PCDH12 PROKR2 SIDT1 CD82 CRP GFOD1 SERPINE1 MYO1F PTGER4 HSD11B1 CMKLR1 LY6D ABCB5 SYNPO PTGDS MRC1 SCRT1 GPR21 ART4 DCC PAX5 TOGARAM2 RUNX1T1 MAFF CRB2 GIMAP7 KYNU NMUR1 MMRN2 ARHGEF15 FAM180A OAS2 ZNF521 HHATL DPT FMO3 OLFML3 KCNS2 CCN4 TNFRSF8 SLIT3 PSMC3IP GIMAP5 IMPG2 APOL3 S100P CD302 GRK5 NOS3

Column: ncomms9971-s4.xlsx-KIRP-Unnamed_6
Genes (103): PCP4L1 CLNK AKR1B1 GALNT17 ACVR1C KCNK9 GALR1 C10orf71 SLC6A2 DBX2 ZFP42 PPP1R1B SCNN1G MYBPH MT1X RIPPLY1 HS6ST3 AQP6 ELF5 CXCL5 RORB HTR1B PKD2L1 FXYD4 PPP4R3C TNS4 ERP27 PNLDC1 EGR4 SLC24A2 GPRC6A GSG1L SPINK1 PLAT NAA11 GPR85 CIDEC SHISA3 NEFH FGL2 GJB4 DLL1 KLK1 PTAFR MAGEH1 LCN2 SAA2 C3 S100A2 CGA TP63 TMPRSS6 GREB1L SPSB4 PAPPA2 SFTPB FOLR3 SUCNR1 ADRB1 POU3F4 CEL TRIM50 SENP8 NECTIN4 SLC28A3 TBX3 B3GALT5 STAC2 PLCG2 TMEM278 VIPR1 GCNT3 TGM7 STAP1 XDH CPAMD8 KBTBD12 VIPR2 VAT1L FOXI2 EPO SYTL5 PYY GRID2 AADACL4 PTPRH MT1F MT1G SPINK13 ZNF750 FOXI1 C11orf16 TRPV6 ATP6V0A4 CALML3 DMRT2 VSTM2A MT1H COL17A1 PTPRT CDH19 SLC5A7 HTR3D

Column: ncomms9971-s4.xlsx-LIHC-Unnamed_0
Genes (209): DAPL1 CHODL DDIT4L NEFL CYP19A1 CHST5 WNT3A HK3 SYT2 MS4A7 HOXC10 HCLS1 HCK SLC6A3 ITIH5 RBPJL KRT12 NUDT11 TMEM71 FGL2 LGALS12 VSIG4 P2RY13 GCG PAK3 CAMK4 CRLF1 TKTL1 SCN5A CD180 CD163 SOHLH1 KCNA3 SPTA1 GAGE1 ANKFN1 PIK3R6 CPA1 SLC6A14 PAGE1 RASGRF1 MTNR1B HAPLN3 DLK1 DNER KBTBD12 LILRA5 CXCL17 SLC8A1 NUDT10 CCR1 FMN2 CTRB2 NCF1 PIK3R5 IL7R C1orf162 P2RY12 UNC5D PITX2 MICAL1 KLK4 ASPNAT ALDH3B2 IL2RB ANGPTL7 SUN3 C16orf89 ZBED2 MAGEA8 VGF FPR2 IKZF3 CDH10 PLCB2 PAEP NELL1 ECEL1 MGAT4C AFP PADI3 NFAM1 KIRREL2 PRSS1 BIN2 CEACAM7 P2RX2 FOXH1 TGM4 NLRP4 HTR3A NPHS1 PCP4 KEL ENTPD1 JPH3 ZFR2 EVI2B FPR1 PLAU SLC30A8 PCSK1 LILRB2 TRARG1 CLEC12A LRRN4CL CCL4 IGFN1 NTS ALPI SLC9A9 SH3GL3 CKMT2 GNG13 MYO1F PURG SLC6A18 SIGLEC9 INHA PPP1R14C HMGA2 CD200R1 C1QC GPR65 CD244 LCNL1 ERP27 SAMSN1 GFAP LILRB1 FOXD1 CTRB1 PNMA5 SLC5A5 CNGB1 SAGE1 SRGN AGAP2 CHST8 WNT2B CR1 HHATL SLC6A15 CLDN18 MPEG1 ABCA12 MMP21 ZPLD1 MS4A10 CCBE1 MYH7B EOMES KLHDC7B EPHA5 IL10 SMYD1 MATN4 CXCL14 CDH12 TWIST1 BTK SLAMF8 TFDP3 KRT1 PLD5 GABRA2 COL11A2 TUBA3C SFRP1 CTSE HS3ST4 SIGLEC7 ZC3H6 TMEM130 ZEB2 AMPD1 CTSK CDH22 CHGB ALX4 RAI1 LCP2 MAGEA4 FOXG1 LIN28A MUCL1 JCHAIN CSAG3 UCHL1 IL13RA2 UGT1A7 CHRNA3 TDRD9 NDRG4 SLC16A14 FMNL3 MS4A6A RTL1 BRDT MLANA GP2 LY6K SLC22A8 SLC32A1 SIGLEC1 IRX6 PROK1 ADGRE1 PTGDS

Column: ncomms9971-s4.xlsx-LIHC-Unnamed_6
Genes (42): RIPOR3 KCNG2 SPINK4 SERPINA12 CALML3 EFNB3 HHIP GABBR2 MYH13 CDX2 TMEM132A BEND4 SBSN MYH4 PIK3CG CACNA1E CARMIL3 LRRN4 NAA38 PPBP KCNJ10 ANKRD1 KCNF1 PTHLH FUCA1 HBB HMGCLL1 TMEM132C MS4A6E S100A3 ZNF341 GSTM5 NRCAM TG KLK3 TNR HOXB9 TH PSORS1C1 HBD MYH2 ST6GALNAC1

Column: ncomms9971-s4.xlsx-LUAD-Unnamed_0
Genes (259): CXCL9 CD2 POSTN POLR3H ZAP70 LNX2 CD72 IL21 ZNF80 COL1A2 TRIM58 THY1 PSTPIP1 MUC6 BTLA SLC25A4 CALB1 A2ML1 IRF4 FZD5 BHLHE22 TYMP GKN2 SLC16A11 TRAF1 ZBP1 RGS10 IL4I1 FXR2 CD27 PEX11A ADAMDEC1 TNFRSF13B CALML3 EPN2 CD28 FCMR DERL3 CCL19 FCRL2 P2RY10 CTSK LTA CCR5 PLA2G2D PTPRCAP KRT20 CD3D DCAF4L2 FUT7 CCR8 CILP ADAMTS12 FCRL5 FCRL4 CALHM6 UBASH3A ZC3H12D POU2F2 IL22RA2 CD3E STAMBPL1 COL5A1 GZMK TLR9 FAP MATN4 AMPD3 CLNK HEPHL1 GPR174 MAP4K1 LAT CDX1 JAK3 SIRPG CCN4 GRAMD2A CARMIL1 MAGI1 CXCL13 BMPR1A CD79A STAT1 NIBAN3 RHBDF2 IFNG TNFRSF13C MXRA5 FMO1 AIM2 EBI3 TIFAB CLEC17A CALML5 FOXP3 FETUB PTPN7 TNFSF4 COL5A2 SP140 RAB33A COL3A1 SPP1 GPR84 BFSP2 NTAN1 GAL3ST4 SLAMF1 ADAM8 WNT16 DEF6 PDCD1 CNR2 TIMP1 EPB41L5 PVRIG FABP7 DISP2 FER1L6 CCR6 SMAD9 SELENBP1 ZBTB32 CHRNA6 UNC13B LBP ALPK2 TSNARE1 RASSF4 CD6 SECISBP2L GIMAP4 ZNF101 TRAF3IP3 CXCR3 POU2AF1 IGLL1 ITGB7 SH2D2A GBP5 ALB IL21R OLFM4 IL2RA ACAP1 CNTROB THBS2 FREM2 KRT81 APOBEC3D BLK KLB TLR10 FCRL3 CD70 SIT1 PCYOX1 FCRLA PCSK1 COL6A3 PFKFB2 SPIB MYBPC1 CD19 TMEM156 DHRS2 TIGIT ADGRG5 LIMD2 AFP NEDD4L CR2 TUBA3C IGDCC4 ADAM19 CXCL10 PCDH10 HRG ARRDC5 VPREB3 MEI1 KCNJ10 LAX1 SLFN12L LTB SLAMF6 SLAMF7 MMP9 MCHR1 HMOX1 MYBPC2 SH3GL2 SULF1 CCR7 TDO2 CXCR5 COL1A1 CD79B CTLA4 GIMAP6 CREB3L3 DAPP1 LPAR5 TTC24 PAGE5 ZNF219 MS4A1 CPNE5 ST7 MUC17 ANXA10 CXorf65 GFI1 S100A7 MYO7A KLHDC7B FGF22 USP54 LCK NTS TNFRSF9 GPR25 KNG1 CACNG2 P2RX5 CSMD2 GPR18 CORO1A GPR82 VPREB1 GPR26 KEL DUOXA2 DCANP1 PNOC KIAA1755 HAPLN3 SLC48A1 CD180 UBD NETO1 PIM2 APOB LRRC15 LY9 LAG3 ALDH6A1 ADAM12 SEMA4D SIGLEC10 KIAA1958 TNFRSF17 TRIM69 MMP3 APOA2 BCL11B MSC DSG3

Column: ncomms9971-s4.xlsx-LUAD-Unnamed_6
Genes (24): SLC22A10 IL1A LMX1B RPL39L COLEC10 OR51E1 CYP1A2 NPTX2 ACTN3 PDPN APOA1 BGLAP VSIG1 ENO3 SLC5A12 MAGEA12 MSMB IBSP PAX7 DMRT3 BMX TFF2 NRG1 GYPA

Column: ncomms9971-s4.xlsx-LUSC-Unnamed_0
Genes (203): MMP9 VCAN MMP12 PNMA5 TMEM156 SIRPG PLA2G2D KIAA1958 COL1A1 MEI1 CCR8 ZBP1 COL10A1 SLC25A4 RCN3 P2RX5 CYP27C1 SAA1 PLAU TNFSF11 CXCL10 CLDN14 TPO CPXM1 MS4A1 RPS17 POU2AF1 CYP27B1 KRT36 IL12RB2 PEX11A NOX4 PAX2 EPYC TMC3 KRT84 CTLA4 TSLIG2 ARRDC5 VPREB3 IGLL1 MMP13 IL17D CPNE5 COL5A2 MEF2B FCRL5 HAPLN3 TLR10 PSME2 TSHR ZPLD1 CTSK PYDC1 PRKG2 GNRHR NFE2L3 MXRA5 C5orf46 THY1 HAMP DERL3 LTA CCL25 HEPHL1 CCN4 MOAP1 ALPK2 COL5A3 ZBTB32 PI15 GREM1 IGFL2 IL21 TAS1R3 ZC3H12D TMC2 TDO2 ADAM28 ADAMTS14 SLC17A9 SPDYE8 TRPA1 DIO2 MYBPC1 P2RY6 CD19 AIM2 NR5A1 CST9 NEDD4L BLK NLRP7 SLAMF7 USP27X POSTN UBD CD27 CNGB1 RUNX2 BFSP2 FBXW4 FNDC1 IL22RA2 BMP8A ACSS2 NHSL1 CD70 DNMT3L PDIA2 TUBA3C SULF1 SLC16A11 LGI2 TNFRSF13C SPAG4 TNFRSF9 ZNF80 SFRP2 CLEC17A C20orf141 SPIB GPHRB KCND2 COL11A1 SERPINA4 FBXO32 CILP LOXL2 TNFAIP6 THBS2 FOXP3 ZNG1E PCYOX1 KCNA4 TIGIT DHRS2 KCNN4 PYGO1 CCDC28B COL3A1 IL17REL KLHDC7B FCRL4 FBXL20 IL2RA ACAP1 FAP SLC2A5 ARL14 TEX11 LAG3 DISP2 PAEP PLPP4 SSR4 MMP14 KEL CHRNA6 ITGAV KRT2 ADAMDEC1 LIME1 MYBPC2 FCRLA JSRP1 NETO1 JAK3 POU2F2 FKBP11 COL5A1 AIRE FGF5 C1orf115 PTPN7 CILP2 PODNL1 ITGA11 TNFRSF17 ANKRD40 MCHR1 IL4I1 CSMD2 ADAM8 BNIP5 TTC24 ODAPH MYO7A SYNJ2 PIM2 TCERG1L CD79A MMP3 P3H1 CTHRC1 GPR84 TNFSF4 LRRC15 CYP1A1 COXFA4L3 CNTN2 RHBDF2 KIF26B

Column: ncomms9971-s4.xlsx-LUSC-Unnamed_6
Genes (13): PADI4 GSTM5 CMAS CNNM1 APOA1 MT1H RNF222 CPM TRIT1 CBARP AIRIM NECAB2 ART4

Column: ncomms9971-s4.xlsx-PRAD-Unnamed_0
Genes (198): GABRB1 SNPH ADCY8 SERPINA1 KCNA4 EDDM3A GPX6 TNFSF11 LILRB3 DEFB129 BSPH1 PKD1L2 REG3G TRPM5 HOXD8 TLR2 ANXA9 PATE4 SLC30A3 RIPPLY1 SIGLEC7 OVCH2 GAS2L2 DEFB132 ORM2 CDX4 HOXB9 PIK3R5 DEFB110 ANKRD30B EMX1 KLHL6 RNASE11 ADAM29 PAX2 AIF1L RASSF5 MFSD2A SIAH3 LOXHD1 CPB2 INPP5D ACSL6 DEFB126 RHOF GRAP2 PATE2 ITGAX RAD21L1 PAX8 PYY BCAN SPINT3 CD52 SAXO1 CDO1 FAM107B SEMG1 SLC16A12 AQP2 TEDDM1 PATE3 IL2RA SLPI PRPS2 RASL10B DAPP1 SCG5 MAGEB4 KCNQ1 FDX1 KIRREL3 MMP9 GRXCR1 OPRPN CD68 ATP4B C20orf202 LY75 WIPF1 ATP13A4 LIPG LCN6 PARVG CYP19A1 SPINK2 HVCN1 DEFB127 LPL HORMAD2 CSF2RA SIM1 EMX2 ATP2B3 ARC IRAG2 POR KCNJ16 POU2AF1 PTGES SCN1A CCDC198 HOXB7 GDPD2 SLC7A5 VIL1 CHEK1 DEFB112 CHIA CHMP1B CHST11 LILRB4 KCP HOXB8 FADS6 PAEP ETV1 SIGLEC1 CDK18 SLC28A3 SPINT4 CCL18 FLG2 NOTUM ABCA4 PDZK1 EDDM3B AGAP2 CASP1 WFDC10A MAT1A PALM3 NOX1 THRSP TRMT6 TFAP2B MAGEB3 SLC31A2 UGT2B7 SEMG2 RNASE12 CEACAM21 VWA5B2 SLC26A3 HSPH1 DNM1 XKRX CA4 CA2 SEMA7A ELSPBP1 FAM163B LCN9 WFDC13 WFDC8 SNTG1 ACE2 DEFB134 SAG DEFB125 FMNL1 TREX2 SCGB1D4 HK3 ATP10B TMEM114 OR5AU1 MUCL1 CYP2E1 SLC13A2 OR1B1 APOE SPINK13 CRISP1 APOBEC3H CRNN DEFB131A CYP1A2 SULT2A1 SLAMF8 SOST TMEM171 IRF5 ROS1 LCN1 ADGRG2 HOXD4 ANXA13 CLDN2 KCNA3 SKAP1 SFRP5 CAMP ELF5 PRDM16 CER1 WFDC9 MUC6

Column: ncomms9971-s4.xlsx-PRAD-Unnamed_6
Genes (95): KLK12 H2AC12 ELAVL2 IGF2 H4C2 PIERCE1 UNC5A DDC ACTN3 TRIM31 H1-4 CAMK2A ZIC2 NOL4 EME1 RAX UGT2B4 ETV5 CDC20 LHX2 GGCT VWC2 CRHR2 TDO2 SLCO1B3 CCNA2 UGT1A3 SPZ1 LYVE1 MYT1 TMEM59L MELK DLGAP5 HJURP BIRC5 DIAPH3 H1-5 MYH6 PTP4A3 SLCO1B1 PPFIA2 TTC36 ATOH1 MYBL2 RELN ALX4 RFX6 DLX2 KIF25 H2BC14 COL9A2 DEPDC1B EBF2 ISX PCDH11Y H4C4 PAX1 CBLN1 KCNG3 RRM2 HOXC6 ZIC5 RAG2 BAIAP2L2 HMMR GPR85 CAPN12 RNF157 FN1 NCAPG SLC22A11 DAB1 MNX1 SLCO1A2 NETO1 CPNE7 MKI67 EN2 H2AC4 UBE2E3 GHRHR H2AC16 RUSC1 FOXD1 PCDH11X H2BC13 ANXA10 EPHA8 GTSE1 ADAM2 DNAJC12 NPY SLC19A2 COL2A1 SYP

Column: ncomms9971-s4.xlsx-THCA-Unnamed_0
Genes (242): PILRA IRF5 IL7R HCK TIPE2 KLHDC7B TCN1 OR4C6 CLSPN ITGAX AKR1B10 PTPRO ITGB2 FGL2 LST1 MND1 NR0B2 CASP1 CLEC7A NTRK1 E2F8 ABI3 MYO1G IFI30 PLD4 MSR1 ARHGDIB LRRN4CL FMNL1 GRK2 BUB1 SPATC1 PCOLCE2 DPT TDO2 XIRP2 CD74 LYZ MYO9B FCGR3A LILRB2 C2 ZNF831 PSMB9 C3AR1 ARRB2 DNAJC5B GRAP2 ENPP6 KIFC1 CKM XPNPEP2 GTSE1 LCP2 HK3 SPI1 C1QC MKI67 PODN MMP21 NCF2 TMC8 MATN1 P2RY13 PSMB8 LILRB1 LRRC25 TRPM2 LMNB1 CCDC88C ATP1A3 DGKA DOCK10 TAP1 RELT SLC2A6 NCF4 ITGAM CPNE5 ACP5 LAIR1 FCGR2A CCR1 LAT2 NDC80 DHRS9 EZH2 ESPL1 ANKRD22 CLEC4M CCNB2 DES ALB GAL3ST4 OSCAR ALOX5AP CARD9 PLCB2 TBXAS1 UHRF1 PIK3R6 LY86 PARVG GLRX ALOX5 MS4A7 KIRREL3 TK1 IL15RA BRIP1 PYCARD CSK FPR3 GPX2 WARS1 APOL1 CD300LF VSIG1 UBE2C TNFRSF18 GPA33 IGSF6 RIN3 SIGLEC9 CXCL16 NCAPH SELPLG TPX2 TNFSF11 ADAP2 JAML OR52E8 CDC45 ATP2B3 NUSAP1 MICB RGS19 JPT1 KPNA2 PENK CEP55 APOBEC3H LILRB3 PTPN6 TYROBP SERPINF1 FGR CYBB FCER1G GRK6 TREM2 LILRA6 C1R IMPDH1 NUF2 CD68 CD33 NLRC4 CSF1R MS4A6A KCNA3 SH3BP1 PKMYT1 STK10 GPR84 MFAP5 FXYD5 GNA15 ETV7 LGALS9 CCRL2 HJURP CD4 IL4I1 CST9 DOK2 CD300A GNGT2 TOP2A TNFRSF1B HAVCR2 PAX5 C6 ELF4 BMAL2 INPP5D CPA1 LHX1 NKAIN1 TMEM150B PLAC8 DCN SIRPB2 MYO1F ARHGAP4 CD86 TRIM22 ADGRE2 FUT7 CTSS SIPA1 RASSF5 NOD2 RAC2 TRPV2 ASPM SLC47A2 MYH2 KCNK6 MAN1A1 FCHO1 MICAL1 AIF1 PAX2 DLGAP5 TXLNB ST8SIA4 MNDA EBI3 DSC1 KIF4A CARD11 TMEM273 EHBP1L1 HAPLN3 C1S MELK BIRC5 GCGR MLKL ABCA6 RASGRP4 C1orf162 CLEC4A CCL21 OR51D1 PVALB ADAM23 RRM2 JAK3 SIGLEC7 SEMA7A

Column: ncomms9971-s4.xlsx-THCA-Unnamed_6
Genes (33): THADA AKNAD1 IHH PLPP4 HES6 AKR1C1 ASAH2 COL2A1 HHATL COL3A1 PLD5 PCSK6 PSG7 SPDEF ALX1 FBXW10B HAPLN1 TMEM132C CHGA CBY2 AKR1C2 CALCA PKDCC PPARG IKZF3 TRPM8 EPHA7 AKR1C4 GSTA2 SPMAP2 MADCAM1 HOXA6 CASR

Column: ncomms9971-s4.xlsx-UCEC-Unnamed_0
Genes (130): PLA2G1B LILRB3 STAR HTR3E LILRB1 SUCNR1 GIMAP4 IRX1 VSIG8 NLRP4 DSG3 LILRA6 ATCAY GIMAP1 P2RX1 HK3 COX7B2 MAGEA1 LILRB4 EPCIP NAPSA DPPA4 HAP1 SIGLEC7 TFEC ARHGAP30 ACTL6B CATSPER1 TRPM2 SIGLEC11 ST18 ADAMDEC1 SIGLEC16 ANGPTL5 FOXP3 IFFO1 SFMBT2 PITPNM3 FCGR1A GYPC KRT83 SLCO1B3 ERAS SPINK9 SAGE1 CLEC2B TMEM150B LRRC25 KRT27 CTSE CD68 IL21R TNFRSF9 FXYD2 HAVCR2 WAS CD80 PROK1 RNASE2 DLX1 KRT72 MAGEA8 SDS MSR1 KRT71 MAGEA12 KRT79 PRG4 SOX21 LIN28A NPL PAGE2 LILRA5 CD163 DSG1 HEPACAM2 GAD2 TNFSF13B SEZ6 CA6 SPINK6 FPR3 GTSF1 LILRA3 RTL1 CD22 RASSF4 CTLA4 CD300LF DOK3 NCF2 CD86 BCL2A1 SCUBE1 WFIKKN2 AKR1B10 FCGR2A FPR1 INHA ENPP6 MAGEC1 SLAMF8 LHX3 AMHR2 DPF3 ADIPOQ ADAP2 HJV LILRB2 TAGAP PNMA5 CST4 PAEP DPEP3 FCER1G GNG13 PAGE2B EML5 KIR2DS4 FCGR3A UGT1A6 VCX3A PASD1 GIMAP6 EPGN KLHDC8A IL2RA GIMAP8 CYP3A4 CSAG1

Column: ncomms9971-s4.xlsx-UCEC-Unnamed_6
Genes (81): ZMYND10 DYDC2 LCN6 C21orf58 ECEL1 C8orf34 FAM9B PIK3CG PI16 CPA4 LRRC43 SOX2 TP73 MT1G BBOX1 PI15 C10orf95 MB VGF CEACAM7 SLC27A2 SLITRK3 KCNT1 KRT1 FBP2 DKK1 TSNARE1 CD164L2 CIMIP5 ALOX15 KPNA7 AHSG TTC16 INSL3 EVPLL MORN3 MEIG1 ING2 DNAH3 ITLN2 SPATA17 CFAP47 MATN4 BMPER CPA3 CCDC78 MS4A15 RHBG SCN1A HAPLN2 AGXT UPK3B PLA2G4F CFAP157 MEGF11 FHAD1 RGS13 SCGB1A1 KCNJ16 CCL26 CFAP45 CST6 TMEM40 CDS1 CFAP206 CAV3 AK1 SPEF1 XPNPEP2 MMP1 RASL11A TIMD4 SOAT2 SLC30A2 SYT12 AGTR1 PMP2 CDHR2 TGM3 GNG2 MAT1A
